Source: Rummagene, which extracts columns of genes from supplementary tables. Genes are given as human symbols even where the study used another organism, and not in the table's order.

Genes (35): RPL27A, RPL35A, RPS9, RPS15A, RPL37A, RPL27, RPS18, RPS4Y1, RPS2, RPL28, RPS15, RPL31, RPL22, RPL34, RPL38, RPL41, RPL26L1, RPS16, RPL39, RPL37, RPL22L1, RPS3, RPS10, RPL35, RPLP1, RPS20, RPLP0, RPL26, RPS19, RPL29, RPS17, RPS13, RPL30, RPL36, RPL32
Column: 41467_2024_53706_MOESM1_ESM.pdf-4-RPL18A_RPL19_ITGAERPL21

Genes (32): COX4I1, COX17, SDHAF3, UQCR11, SDHAF4, COX7A2, NDUFB11, NDUFS2, NDUFS6, NDUFS4, SDHC, NDUFV1, SDHD, NDUFS1, COX7C, UQCRC1, NDUFS3, NDUFC2, NDUFC1, COX6B1, NDUFV2, NDUFS5, NDUFV3, NDUFB5, SDHAF2, COX6A1, COX6C, COX7B, COX8A, UQCC2, UQCRC2, SDHB
Column: 41467_2024_53706_MOESM1_ESM.pdf-4-NDUFB3_NDUFB4

Genes (17): BATF, IL2RA, IL12RB2, CCR6, ISG15, TOP2A, GNLY, TNFRSF4, FOXP3, MAF, PRF1, MX1, TNFRSF18, MKI67, RORA, STMN1, IFIT1
Column: 41467_2024_53706_MOESM1_ESM.pdf-4-HAVCR2

Genes (35): ATP5F1E, COX10, UQCRQ, COX16, COX4I1, COX14, UQCRFS1, UQCC2, UQCRB, CYC1, COX7A2, COX6B1, UQCR11, COX5A, UQCR10, ATP5F1B, COX7B, COX6C, COX18, UQCC3, COX8A, COX7C, ATP5MC3, ATP5MC1, COX17, COX5B, COX15, UQCRC2, ATP5MC2, UQCRH, ATP5MGL, ATP5ME, UQCRC1, COX6A1, ATP5F1A
Column: 41467_2024_53706_MOESM1_ESM.pdf-10-UQCC1

Genes (35): SDHA, NDUFAF2, NDUFA2, NDUFS1, NDUFS4, NDUFV3, NDUFAF7, NDUFB11, NDUFV1, NDUFS3, NDUFAF1, NDUFB8, NDUFS2, NDUFA10, NDUFA6, NDUFB10, NDUFA3, NDUFAF3, NDUFB6, SDHAF3, NDUFB7, NDUFC2, NDUFAB1, NDUFA8, NDUFA13, NDUFC1, NDUFB9, NDUFB3, NDUFAF4, NDUFA7, NDUFAF6, NDUFA5, NDUFB5, NDUFV2, NDUFB4
Column: 41467_2024_53706_MOESM1_ESM.pdf-10-NDUFA1

Genes (18): RPSA, RPS29, RPS28, RPS23, RPS25, RPS27L, RPS5, RPS11, RPS7, RPS12, RPS15A, RPS26, RPS8, RPS24, RPS15, RPS18, RPS19, RPS13
Column: 41467_2024_53706_MOESM1_ESM.pdf-10-Unnamed_3

Genes (30): RPL7, RPL6, RPL22, RPL11, RPL7A, RPL36, RPL14, RPL8, RPL35A, RPL36A, RPL18A, RPL5, RPL23, RPL18, RPL27A, RPL29, RPL9, RPL30, RPL26L1, RPL31, RPL13, RPL22L1, RPL37, RPL27, RPL23A, RPL12, RPL28, RPL41, RPL13A, RPL36AL
Column: 41467_2024_53706_MOESM1_ESM.pdf-10-Unnamed_6

Genes (26): COX16, COX7C, UQCR11, COX18, UQCR10, UQCRB, UQCRQ, ATP5MC3, ATP5F1E, COX15, COX4I1, COX7A2, COX7B, UQCRC2, ATP5ME, ATP5PD, COX6C, UQCC3, COX17, COX10, CYC1, ATP5MC1, ATP5F1B, COX8A, ATP5F1A, UQCRC1
Column: 41467_2024_53706_MOESM1_ESM.pdf-10-Unnamed_8

Genes (27): NDUFC2, NDUFAF1, SDHAF1, NDUFA7, NDUFAF3, NDUFB4, SDHD, NDUFS1, NDUFB9, NDUFS5, NDUFA5, NDUFAB1, NDUFC1, NDUFAF2, NDUFS4, NDUFA3, NDUFB8, NDUFA10, NDUFA6, SDHA, NDUFAF6, NDUFB7, NDUFA8, NDUFS6, NDUFB3, NDUFS3, SDHAF2
Column: 41467_2024_53706_MOESM1_ESM.pdf-10-Unnamed_10

Genes (5): RPL10A, RPL17, RPL13A, RPL11, RPL10
Column: 41467_2024_53706_MOESM1_ESM.pdf-11-TCR

Genes (5): RPL8, RPL7, RPL3, RPL6, RPL9
Column: 41467_2024_53706_MOESM1_ESM.pdf-11-IL2_signaling

Genes (9): NDUFA12, NDUFA10, NDUFA5, NDUFAF3, NDUFA8, NDUFA1, NDUFAF7, NDUFA13, NDUFAB1
Column: 41467_2024_53706_MOESM1_ESM.pdf-11-RP

Genes (13): RPS4X, RPS11, RPS7, RPS13, RPLP2, RPS12, RPS9, RPS5, RPS3A, RPS10, RPLP1, RPS8, RPS6
Column: 41467_2024_53706_MOESM1_ESM.pdf-12-Unnamed_3

Genes (11): UQCRC2, UQCRFS1, UQCR10, COX5A, UQCRB, COX4I1, UQCRQ, UQCRC1, UQCRH, UQCR11, UQCC1
Column: 41467_2024_53706_MOESM1_ESM.pdf-12-Unnamed_5

Genes (11): CD27, STAT5A, IL2RG, CD3G, NDUFA7, NDUFA6, STAT5B, CD28, IL2RA, IL2RB, CD3D
Column: 41467_2024_53706_MOESM1_ESM.pdf-12-Unnamed_7

Genes (10): RPS28, RPS27, RPS25, RPSA, RPS26, RPS29, RPS27L, RPS27A, RPS23, RPS24
Column: 41467_2024_53706_MOESM1_ESM.pdf-13-RPS21

Genes (14): ATP5F1B, COX10, COX16, ATP5F1D, COX15, COX11, COX19, ATP5F1A, COX18, COX20, ATP5F1C, COX17, COX14, ATP5F1E
Column: 41467_2024_53706_MOESM1_ESM.pdf-13-COX8A

Genes (8): RPL11, ATP5F1C, RPS11, RPL19, RPS2, RPS3, RPL3, ATP5MF
Column: 41467_2024_53706_MOESM1_ESM.pdf-13-COX6A1

Genes (6): RPS15A, RPS20, RPS16, RPS19, RPS17, RPS18
Column: 41467_2024_53706_MOESM1_ESM.pdf-18-RPS15

Genes (6): COX6C, COX7B, COX6A1, COX7C, COX7A2, COX6B1
Column: 41467_2024_53706_MOESM1_ESM.pdf-18-COX5B

Genes (5): SDHAF1, NDUFB5, COX5A, SDHAF2, COX5B
Column: 41467_2024_53706_MOESM1_ESM.pdf-18-Unnamed_0

Genes (7): NDUFC2, NDUFB11, NDUFC1, NDUFS2, NDUFB2, NDUFS1, NDUFB6
Column: 41467_2024_53706_MOESM1_ESM.pdf-19-NDUFB1

Genes (12): RPLP2, RPLP0, RPLP1, RPL41, RPL38, RPS3A, RPL39, RPS4X, RPS2, RPS4Y1, RPL37A, RPS3
Column: 41467_2024_53706_MOESM1_ESM.pdf-20-RPL37

Genes (7): RPL5, RPL7, RPL3L, RPL6, RPL4, RPL7A, RPL3
Column: 41467_2024_53706_MOESM1_ESM.pdf-22-Unnamed_7

Genes (8): UQCRB, UQCC2, UQCR10, UQCRC2, UQCC3, UQCR11, UQCC1, UQCRC1
Column: 41467_2024_53706_MOESM1_ESM.pdf-22-PTGS1_PTGS2

Genes (8): NDUFA2, NDUFA8, NDUFA10, NDUFA3, NDUFA7, NDUFA6, NDUFA5, NDUFA1
Column: 41467_2024_53706_MOESM1_ESM.pdf-22-Unnamed_10

Genes (18): NDUFB2, NDUFB5, NDUFAF3, NDUFB11, NDUFA13, NDUFA12, NDUFB4, NDUFC2, NDUFB1, NDUFAF6, NDUFB3, NDUFAF4, NDUFB8, NDUFAF7, NDUFAB1, NDUFAF1, NDUFC1, NDUFAF2
Column: 41467_2024_53706_MOESM1_ESM.pdf-26-NDUFA10

Genes (19): NDUFB2, NDUFA12, NDUFAF6, NDUFB3, NDUFA13, NDUFB11, NDUFB10, NDUFAF1, NDUFAF3, NDUFB8, NDUFAF4, NDUFB4, NDUFAF2, NDUFAF7, NDUFAB1, NDUFB1, NDUFC2, NDUFB5, NDUFC1
Column: 41467_2024_53706_MOESM1_ESM.pdf-26-NDUFA10_1

Genes (6): NDUFA3, NDUFA5, NDUFA6, NDUFA2, NDUFA7, NDUFA8
Column: 41467_2024_53706_MOESM1_ESM.pdf-27-NDUFA1; 41467_2024_53706_MOESM1_ESM.pdf-27-NDUFA1_1

Genes (8): NDUFV2, SDHAF4, NDUFV1, NDUFV3, SDHA, SDHAF2, SDHAF1, SDHAF3
Column: 41467_2024_53706_MOESM1_ESM.pdf-28-NDUFS6

Genes (7): NDUFV3, NDUFV1, SDHAF2, SDHA, SDHAF3, SDHAF1, NDUFV2
Column: 41467_2024_53706_MOESM1_ESM.pdf-28-NDUFS6_1

Genes (15): COX6B1, UQCR10, UQCR11, UQCRB, COX5A, UQCRC1, CYC1, COX4I1, UQCRC2, UQCRFS1, UQCRQ, COX6C, COX6A1, COX5B, UQCRH
Column: 41467_2024_53706_MOESM1_ESM.pdf-29-UQCC2

Genes (24): RPL8, COX20, RPL21, RPL7A, RPL10A, RPL7, COX15, RPL13A, RPL10L, RPL6, RPL17, RPL18A, RPL9, COX11, COX14, RPL19, RPL18, RPL22, RPL3, RPL4, RPL15, RPL10, RPL5, RPL14
Column: 41467_2024_53706_MOESM1_ESM.pdf-30-COX8A_COX10; 41467_2024_53706_MOESM1_ESM.pdf-30-COX8ACOX10

Genes (13): RPS13, RPS2, RPS7, RPLP2, RPS8, RPS3, RPS12, RPLP1, RPLP0, RPL39, RPL38, RPL41, RPS11
Column: 41467_2024_53706_MOESM1_ESM.pdf-32-RPL37A; 41467_2024_53706_MOESM1_ESM.pdf-32-RPL37A_1

Genes (6): RPS24, RPS6, RPS23, RPS29, RPS28, RPS20
Column: 41467_2024_53706_MOESM1_ESM.pdf-48-Complex_RI_PS3

Genes (6): NDUFB6, NDUFB10, NDUFA6, NDUFAB1, NDUFV2, NDUFA8
Column: 41467_2024_53706_MOESM1_ESM.pdf-48-ComplexN_IIDI_UFV3

Genes (25): TCF4, GZMK, CTLA4, CSF1R, GZMH, CD4, CD79A, HLA-DQB1, RORA, MS4A1, IL2RA, CD86, CD8A, HMGB1, JCHAIN, MKI67, KLRC3, IL7R, STMN1, KLRD1, NCAM1, IL1B, FOXP3, CSF3R, HLA-DRA
Column: 41467_2024_53706_MOESM4_ESM.xlsx-Fig_1b-Unnamed_2; 41467_2024_53706_MOESM4_ESM.xlsx-Sup_Fig_1c-Unnamed_2

Genes (6): PTGER3, PTGS1, PTGER2, PTGER1, PTGS2, PTGER4
Column: 41467_2024_53706_MOESM4_ESM.xlsx-Fig_1d-Unnamed_2; 41467_2024_53706_MOESM4_ESM.xlsx-Fig_3b-Unnamed_2

Genes (40): NDUFA7, RPS2, NR4A1, NFKB1, STAT5A, COX5A, IL2RB, NDUFB5, CD3D, RPS3, IL2RG, RPL11, RPL19, JUND, RPS11, NFKBIZ, CD3G, JUN, FOS, CD27, ATP5F1C, COX6A1, FOSB, SDHAF1, CD44, NR4A3, RPL3, NFATC1, NR4A2, NDUFA6, IL2RA, IFNG, CD28, COX5B, RELB, STAT5B, ATP5MF, SDHAF2, CD69, JUNB
Column: 41467_2024_53706_MOESM4_ESM.xlsx-Fig_2f-Fig_2f_Differential_expression_analysis_of_interested_gene_sets_PTGER4Hi_CD8_-_PTGER4Lo_CD8; 41467_2024_53706_MOESM4_ESM.xlsx-Sup_Fig_4b-Supplementary_Fig_4b_DEGs_between_PTGER4Hi-PTGER4Lo_CD4

Genes (19): C1QA, MERTK, MKI67, STMN1, TOP2A, NLRP3, ADGRG3, AXL, FCGR3B, CXCL8, TUBA1B, CXCR4, VEGFA, TREM2, CSF3R, IL1B, APOE, VCAN, H4C3
Column: 41467_2024_53706_MOESM4_ESM.xlsx-Fig_3a-Unnamed_2

Genes (30): RPS11, FOSB, RPS3, COX5B, ATP5F1C, JUNB, COX5A, JUN, ATP5MF, NFKBIZ, NR4A2, JUND, FOSL2, RPS2, SDHAF2, NDUFA6, NFKB1, NR4A1, NR4A3, NDUFB5, COX6A1, RPL11, SDHAF1, RPL19, FOSL1, RELB, RPL3, RELA, NDUFA7, FOS
Column: 41467_2024_53706_MOESM4_ESM.xlsx-Fig_3f-Fig_3f_left_DEGs_of_interested_gene_sets_in_TIM; 41467_2024_53706_MOESM4_ESM.xlsx-Fig_3f-Fig_3f_right_DEGs_of_interested_gene_sets_in_TIM_C1QA

Genes (137): RPL23A, RPL4, RPL26, COX7C, NDUFB7, RPS9, RPLP2, RPL13, RPS21, SDHC, RPS24, SDHA, COX8A, SDHB, NDUFV1, RPL41, RPL3, NDUFA8, RPL14, NDUFA5, RPS12, RPS20, RPL11, RPS13, RPLP1, NDUFS5, RPS23, NDUFB4, NDUFA13, RPS17, NDUFC1, RPL6, UQCRC1, COX6A1, RPL10L, UQCRC2, RPS26, RPS3A, RPS4Y1, RPL39, RPL9, RPS5, RPS29, RPL35, RPL37, NDUFS6, CYC1, RPL7A, NDUFA1, RPL34, RPL22, COX5A, UQCRH, RPL24, RPS25, COX10, RPL15, RPL31, RPS15, RPS27L, RPS19, RPSA, RPS3, RPL28, RPL8, NDUFS3, RPL10, RPS18, NDUFA10, RPL38, RPS4X, NDUFB3, RPL5, UQCRB, NDUFAB1, NDUFB5, NDUFA3, NDUFS1, RPS27A, RPS28, RPL36, NDUFB10, RPLP0, UQCRFS1, RPL18, RPS7, RPS2, SDHD, NDUFA12, COX11, NDUFC2, RPL10A, RPL27, COX6C, RPL19, RPL32, NDUFAF1, RPS10, RPS6, RPL17, NDUFB11, UQCRQ, RPL35A, RPL22L1, RPL29, NDUFV2, RPL21, RPL26L1, COX5B, COX4I1, RPL36A, COX15, RPL36AL, RPL18A, NDUFB6, RPS11, RPL12, RPS27, NDUFAF2, RPL13A, NDUFA7, RPL7, COX7B, NDUFB1, NDUFB2, COX6B1, NDUFS4, COX18, RPS15A, RPL37A, RPS16, COX19, RPL27A, COX7A2, RPL30, RPL23, NDUFV3
Column: 41467_2024_53706_MOESM4_ESM.xlsx-Fig_5e-Reanalysis_of_published_microarray_GSE47189_indicated_OXPHOS_and_RP_genes_expression_were_downregulated_by_PGE2; 41467_2024_53706_MOESM4_ESM.xlsx-Fig_5e-Unnamed_9; 41467_2024_53706_MOESM4_ESM.xlsx-Fig_5e-Unnamed_12

Genes (62): NUP62, RANBP2, PGAM1, NUP210, ALDOA, PFKM, SEH1L, SEC13, GAPDH, NUP188, RAE1, POM121C, PFKFB4, NUP54, PFKFB2, PPP2R5D, NUP133, PPP2CB, NUP160, NUP107, BPGM, PFKFB3, PGP, PPP2R1A, GNPDA2, PGM2L1, PRKACA, NUP85, PRKACB, POM121, GPI, PFKL, HK3, ENO3, PPP2R1B, HK2, NUP42, PPP2CA, NUP37, NDC1, HK1, NUP43, NUP153, ENO2, NUP205, NUP214, ENO1, NUP93, NUP155, NUP35, GNPDA1, NUP88, AAAS, ADPGK, NUP58, NUP98, NUP50, TPI1, PGK1, PFKP, TPR, PKM
Column: 41467_2024_53706_MOESM4_ESM.xlsx-Fig_7e-Fig_7e_DEGs_between_PTGER4hi_PTGER4lo_for_Reactome_glycolysis_gene_set

Genes (29): CCR6, BACH2, MX1, GZMK, MKI67, CD3D, HAVCR2, MAF, IL12RB2, CD8B, CD8A, ISG15, BCL11B, TOP2A, BATF, FOXP3, ITGAE, GNLY, IL2RA, TCF7, NAA50, IFIT1, TNFRSF18, TNFRSF4, IL7R, RORA, STMN1, PRF1, GZMH
Column: 41467_2024_53706_MOESM4_ESM.xlsx-Sup_Fig_2a-Unnamed_2

Genes (94): UQCRB, COX7A2, COX7C, NDUFA10, COX5B, SDHAF3, NDUFA1, NDUFV2, COX6A1, ATP5PB, NDUFS4, NDUFS2, NDUFA13, NDUFS6, COX20, NDUFA3, NDUFB3, UQCR10, COX18, SDHB, NDUFS5, COX19, COX6C, SDHAF2, UQCC3, NDUFB6, NDUFA12, NDUFB5, NDUFAF1, NDUFAF6, ATP5MC1, NDUFAB1, SDHAF4, NDUFB10, NDUFA7, COX14, NDUFC2, COX5A, NDUFA8, NDUFS3, NDUFAF3, ATP5F1C, COX6B1, UQCRFS1, NDUFB7, ATP5PF, NDUFS1, NDUFAF4, NDUFC1, UQCRC1, ATP5PD, NDUFV1, COX17, UQCC1, NDUFB11, COX10, ATP5F1A, NDUFA6, COX7B, UQCC2, COX15, NDUFB9, UQCRQ, ATP5PO, ATP5MGL, NDUFAF2, ATP5MC3, UQCR11, CYC1, ATP5ME, UQCRH, SDHA, SDHAF1, UQCRC2, ATP5F1E, SDHC, ATP5F1D, ATP5MC2, COX8A, NDUFA2, COX16, ATP5MF, ATP5MG, NDUFB1, SDHD, COX11, NDUFB8, NDUFAF7, COX4I1, ATP5F1B, NDUFV3, NDUFA5, NDUFB4, NDUFB2
Column: 41467_2024_53706_MOESM4_ESM.xlsx-Sup_Fig_2c-Supplementary_Fig_2c_DEGs_between_PTGER4Hi_CD8_PTGER4Lo_CD8; 41467_2024_53706_MOESM4_ESM.xlsx-Sup_Fig_5b-Supplementary_Fig_5b_DEGs_between_PTGER4Hi-PTGER4Lo_TIM

Genes (81): RPS28, RPS3, RPL26, RPL6, RPL19, RPS7, RPL3, RPL36A, RPL36AL, RPL10A, RPL30, RPS24, RPL37, RPL5, RPLP1, RPLP0, RPS11, RPL10, RPL13, RPL34, RPS2, RPL18, RPSA, RPS18, RPS12, RPL23, RPL22L1, RPS8, RPL37A, RPL29, RPS26, RPL22, RPL14, RPLP2, RPL41, RPS4X, RPS10, RPS3A, RPL32, RPS27A, RPL21, RPL27, RPL23A, RPS15, RPS23, RPS27, RPS13, RPL7A, RPS17, RPL9, RPL18A, RPL13A, RPL24, RPL8, RPL17, RPL12, RPL39, RPL31, RPS20, RPS15A, RPL35, RPL38, RPL26L1, RPL28, RPL15, RPS16, RPL27A, RPS25, RPS6, RPS19, RPL36, RPS4Y1, RPL11, RPL7, RPS27L, RPL35A, RPS21, RPS5, RPS9, RPL4, RPS29
Column: 41467_2024_53706_MOESM4_ESM.xlsx-Sup_Fig_2d-Supplementary_Fig_2d_DEGs_between_PTGER4Hi_CD8_PTGER4Lo_CD8

Genes (171): ATP5MG, RPL22L1, RPL7, ATP5F1A, NDUFA5, RPL27, NDUFS1, UQCR10, RPS29, RPL31, NDUFB4, RPS23, RPS2, COX19, NDUFV2, NDUFC2, COX6A1, RPL35, RPS4X, ATP5F1E, ATP5PF, RPL26L1, ATP5MC1, UQCRFS1, RPL4, RPLP2, SDHC, NDUFA6, NDUFAF3, SDHAF2, RPS15, NDUFB8, RPS7, RPS27A, ATP5PO, RPL21, RPS20, UQCR11, RPL7A, SDHAF3, NDUFB1, RPS17, RPL32, RPS18, RPL27A, RPS5, NDUFV3, NDUFAF2, UQCRB, RPL35A, COX17, NDUFB11, NDUFS6, RPS9, RPS3, RPL11, COX6B1, NDUFAB1, RPS21, NDUFA7, RPLP0, RPL37A, RPS19, COX6C, RPL8, RPL9, RPL13A, RPL23, RPL26, UQCRH, RPL24, NDUFA3, NDUFS3, RPS16, NDUFB10, RPS3A, NDUFS5, RPL13, RPS26, RPS11, RPL6, SDHB, RPS13, RPL37, RPS6, RPL29, RPS24, SDHD, NDUFS4, NDUFA13, RPL36, COX16, RPL10, UQCRC2, COX15, RPL28, ATP5F1D, NDUFA1, RPS27L, ATP5F1B, COX11, NDUFA2, UQCC3, NDUFB5, RPSA, NDUFAF1, NDUFS2, COX5A, RPS12, RPL12, RPL17, CYC1, NDUFA10, ATP5F1C, ATP5MC3, RPL19, RPL3, COX18, RPS10, COX5B, RPL36A, RPL10A, COX14, NDUFAF7, SDHAF1, RPLP1, UQCC2, COX7B, NDUFA12, SDHA, RPS28, RPL34, RPL30, COX10, NDUFA8, ATP5ME, COX7C, RPL38, RPL18A, NDUFB9, RPS25, RPL22, UQCRC1, ATP5MF, COX4I1, RPS27, UQCC1, NDUFB7, COX8A, NDUFV1, RPL36AL, ATP5PD, NDUFAF6, NDUFC1, RPL41, COX20, RPL18, COX7A2, ATP5MC2, NDUFB6, RPS8, UQCRQ, RPL5, NDUFB3, RPS15A, NDUFB2, RPL23A, RPL15, RPL14, RPL39, ATP5PB
Column: 41467_2024_53706_MOESM4_ESM.xlsx-Sup_Fig_3a-Supplementary_Fig_3a_DEGs_between_different_group_of_PTGER4_within_CD8_T_cells_population

Genes (175): NDUFAF4, ATP5MG, RPL39, RPS13, NDUFA3, ATP5ME, UQCC2, COX19, RPS12, ATP5F1E, RPL3, COX11, COX18, NDUFA8, UQCRQ, NDUFB8, COX6C, RPLP2, RPS24, NDUFAF3, NDUFB7, RPL29, RPL7, RPS3, RPL31, SDHA, UQCRFS1, RPS2, COX20, ATP5PB, SDHC, RPLP0, RPL35, NDUFS1, RPL24, NDUFV3, RPL38, COX6A1, SDHAF4, RPS20, RPL13A, RPS4X, COX17, RPS9, RPL23, RPL10, RPL23A, COX7A2, ATP5F1B, RPL8, NDUFAF1, RPS15A, NDUFB10, NDUFAB1, UQCRB, RPL36A, UQCR10, ATP5MC1, NDUFB6, ATP5MC3, UQCC3, RPL18, NDUFAF7, RPS18, COX7C, COX14, RPS19, RPS15, NDUFA7, RPL35A, RPS11, RPL34, RPS26, ATP5F1D, RPS3A, NDUFA6, COX7B, NDUFA1, ATP5PD, RPL5, ATP5MF, RPLP1, SDHAF2, RPL6, RPL27, RPS16, SDHB, RPL26, SDHAF1, SDHAF3, RPL36, NDUFAF2, COX6B1, NDUFV2, RPL13, NDUFAF6, NDUFS5, RPL32, NDUFB4, NDUFA13, RPL15, UQCRH, NDUFS4, NDUFB3, ATP5F1C, COX10, ATP5MGL, COX16, CYC1, COX5B, RPS7, RPS5, RPS25, RPL22L1, NDUFA10, UQCC1, COX4I1, RPS10, RPL37, COX8A, RPL21, NDUFS6, ATP5MC2, NDUFA2, RPL27A, NDUFB5, RPS27A, ATP5PO, RPL28, RPL18A, UQCR11, NDUFC2, NDUFB2, RPL17, RPS27L, RPL9, NDUFS2, RPL36AL, RPS29, ATP5F1A, RPL4, RPL10A, RPL12, RPL7A, NDUFB1, RPS27, RPL11, NDUFA5, RPSA, UQCRC1, RPS4Y1, RPL41, UQCRC2, RPL14, RPL30, RPS6, COX15, RPL37A, NDUFV1, NDUFA12, COX5A, RPS8, RPS23, RPL22, RPS17, NDUFB11, RPL19, RPS28, NDUFS3, SDHD, RPL26L1, RPS21, NDUFB9, ATP5PF, NDUFC1
Column: 41467_2024_53706_MOESM4_ESM.xlsx-Sup_Fig_3b-Supplementary_Fig_3b_DEGs_between_PTGER4Hi-PTGER4Lo_cells_in_each_CD8_T_cells_subsets

Genes (174): RPS27A, RPS11, RPS7, UQCC1, COX5B, ATP5MG, RPS26, RPL15, NDUFS4, NDUFB5, RPS27L, NDUFV3, NDUFB2, COX16, RPS17, COX15, RPLP1, RPS18, RPL39, COX5A, COX14, COX10, ATP5F1C, UQCC2, RPL3, NDUFV2, RPL31, NDUFC2, COX6C, RPLP2, SDHC, NDUFS5, RPS20, RPL13A, RPL10, RPL35A, UQCR11, NDUFA3, NDUFS1, COX7B, RPL14, ATP5MC3, RPL35, RPS25, NDUFA7, NDUFA6, RPS24, SDHAF4, COX8A, COX6A1, NDUFAF3, RPS23, ATP5F1D, RPL11, NDUFAB1, COX18, NDUFA10, RPL30, NDUFB9, UQCR10, NDUFB7, RPS3A, NDUFA5, RPS6, RPL26L1, NDUFA12, RPS4X, RPL8, RPS16, RPL9, RPS15A, RPL32, SDHAF1, NDUFB6, NDUFS2, RPL27, SDHB, ATP5PD, RPL7A, COX6B1, RPL37, COX17, UQCRC1, ATP5PF, RPL26, UQCRC2, RPL38, RPL5, RPL34, RPL36AL, NDUFA13, RPS21, RPL4, ATP5F1E, RPL12, NDUFB4, ATP5MC1, COX7C, RPS28, RPS29, NDUFB8, UQCRB, RPL24, COX11, RPS3, RPL22L1, RPL13, NDUFA1, RPL23, COX4I1, NDUFA8, RPL37A, ATP5MGL, RPL28, COX19, RPS9, SDHAF3, RPL27A, RPS10, NDUFS3, NDUFB1, RPL18, ATP5F1A, NDUFC1, RPL7, RPL6, COX7A2, UQCC3, NDUFB10, RPSA, RPL36A, RPS8, COX20, NDUFA2, NDUFAF4, ATP5ME, RPS19, NDUFAF2, RPL41, ATP5F1B, NDUFAF1, NDUFAF6, ATP5PO, NDUFAF7, ATP5MC2, UQCRH, RPS2, RPLP0, RPS13, RPS15, RPL18A, RPL10A, NDUFV1, SDHAF2, SDHD, RPL17, ATP5MF, ATP5PB, NDUFB11, RPS27, UQCRFS1, RPL19, NDUFS6, CYC1, UQCRQ, RPS5, RPS12, RPL36, RPL23A, RPL29, NDUFB3, SDHA, RPL22, RPL21
Column: 41467_2024_53706_MOESM4_ESM.xlsx-Sup_Fig_4d-Supplementary_Fig_4d_DEGs_between_PTGER4Hi-PTGER4Lo_CD4

Genes (82): RPS11, RPL14, RPL36A, RPS27A, RPS26, RPL12, RPL27A, RPL22L1, RPS10, RPLP2, RPS28, RPS23, RPS27, RPS4X, RPS21, RPLP1, RPL5, RPS3, RPS15, RPS29, RPL6, RPL35A, RPL13, RPL9, RPL8, RPL10A, RPL7A, RPL22, RPL34, RPS25, RPS4Y1, RPSA, RPL11, RPL15, RPL13A, RPS24, RPL26L1, RPL37, RPS9, RPL10, RPL26, RPL18, RPS27L, RPS15A, RPL19, RPS3A, RPS13, RPS7, RPS16, RPL27, RPL29, RPS8, RPS12, RPL18A, RPL4, RPL17, RPL31, RPS18, RPL21, RPL3L, RPL35, RPL39, RPS20, RPL37A, RPL30, RPLP0, RPS6, RPL28, RPL24, RPL38, RPS5, RPL23, RPL41, RPL7, RPS2, RPL36AL, RPL36, RPL23A, RPS19, RPL3, RPS17, RPL32
Column: 41467_2024_53706_MOESM4_ESM.xlsx-Sup_Fig_5c-Supplementary_Fig_5c_DEGs_between_PTGER4Hi-PTGER4Lo_TIM

Genes (24): JUND, STAT5A, IFNG, IL2RB, IL2RG, FOSB, CD27, STAT5B, CD44, NR4A2, NFKB1, NR4A1, CD28, JUNB, NFKBIZ, CD3G, JUN, NR4A3, FOS, NFATC1, IL2RA, RELB, CD3D, CD69
Column: 41467_2024_53706_MOESM4_ESM.xlsx-Sup_Fig_6a-Supplementary_Fig_6a_DEGs_between_PTGER4Hi-PTGER4Lo_and_PTGER2Hi-PTGER2Lo

Genes (14): FOSL2, NR4A3, FOSL1, NFKB1, NFKBIZ, JUND, JUN, FOS, FOSB, JUNB, RELB, NR4A1, RELA, NR4A2
Column: 41467_2024_53706_MOESM4_ESM.xlsx-Sup_Fig_6b-Supplementary_Fig_6b_DEGs_between_PTGER4Hi-PTGER4Lo_and_PTGER2Hi-PTGER2Lo

Genes (75): COX7B, RPL9, NDUFB6, COX7C, NDUFA6, UQCRC1, ATP5F1C, RPS3, COX10, NDUFB4, RPS9, NDUFA7, SDHD, NDUFB1, ATP5F1D, NDUFA3, RPS5, SDHB, UQCC1, ATP5MC2, RPL3, RPS4Y1, RPS4X, COX5A, RPS10, RPS8, SDHA, RPL10A, NDUFB2, UQCRFS1, SDHAF1, NDUFA1, UQCR10, NDUFB5, SDHAF4, ATP5ME, RPL5, COX6C, COX6B1, ATP5MF, ATP5MC1, RPS11, RPL4, COX7A2, SDHC, UQCC2, RPS7, RPL6, ATP5MG, CYC1, UQCRB, NDUFA5, RPS6, ATP5F1E, ATP5F1B, UQCRC2, UQCRQ, SDHAF2, RPL8, RPS3A, UQCRH, RPL7A, COX5B, COX8A, ATP5F1A, RPL10, SDHAF3, NDUFA2, RPS2, ATP5MC3, NDUFB3, COX6A1, RPL7, UQCC3, UQCR11
Column: 41467_2024_53706_MOESM4_ESM.xlsx-Sup_Fig_6c-Supplementary_Fig_6c_DEGs_between_PTGER4Hi-PTGER4Lo_and_PTGER2Hi-PTGER2Lo

Genes (159): COX19, UQCR10, RPL37, RPS28, UQCRC2, UQCRC1, NDUFA2, NDUFV2, RPL18, NDUFA6, SDHAF3, NDUFA3, RPS11, RPL28, NDUFB7, NDUFS3, UQCRQ, NDUFAF3, NDUFB4, RPL10, RPS15, NDUFAF7, RPL24, RPL3, RPS8, COX15, RPS10, RPL36A, COX17, NDUFA1, RPS13, RPS4X, NDUFAF4, NDUFS5, UQCC2, RPL36, COX4I1, COX7C, RPS29, RPL21, RPL29, RPL35, RPS3, SDHAF2, RPL10A, SDHAF4, RPL17, RPL9, COX16, RPS12, NDUFB9, NDUFAF6, UQCRB, RPL23A, RPS6, RPS26, RPL7, NDUFAB1, RPL38, RPL26, RPL34, NDUFA13, RPL10L, RPL36AL, RPS15A, COX6A1, NDUFB2, COX7B, RPL8, RPL19, RPL11, SDHB, RPS23, NDUFB10, RPL12, NDUFS6, RPL27A, NDUFA8, NDUFS4, RPL15, NDUFB5, NDUFB11, SDHD, COX8A, NDUFA12, RPS4Y1, NDUFS1, COX5A, COX14, RPL39, RPL41, RPL5, RPS27L, SDHC, UQCRH, RPLP2, COX20, NDUFAF1, NDUFA7, COX5B, COX6C, RPS19, RPSA, RPL22, RPS20, CYC1, UQCC1, NDUFB6, RPL32, RPL13, RPL31, SDHA, RPS24, RPS3A, NDUFA10, RPL30, RPS16, RPL23, RPS25, RPL26L1, NDUFAF2, COX10, SDHAF1, UQCRFS1, RPL22L1, COX18, RPLP0, RPL27, RPL6, NDUFC2, RPL7A, RPL18A, RPL4, RPS18, NDUFB8, NDUFC1, RPS2, RPS27, RPLP1, NDUFB1, UQCR11, RPL37A, NDUFA5, RPS9, RPS5, RPS17, RPS7, NDUFV1, COX6B1, RPL13A, RPS27A, RPL35A, COX11, RPS21, RPL14, NDUFS2, NDUFV3, COX7A2, NDUFB3
Column: 41467_2024_53706_MOESM4_ESM.xlsx-Sup_Fig_7b_and_7c-Supplementary_Fig_7b_and_7c_DEGs_between_PTGER4Hi-PTGER4Lo_and_PTGER2Hi-PTGER2Lo

Genes (12): STAT5B, CD3D, IL2, CD3G, IL2RA, STAT5A, PPARGC1A, PPARG, PPARGC1B, IL2RB, CD28, IL2RG
Column: 41467_2024_53706_MOESM4_ESM.xlsx-Sup_Fig_13h-Unnamed_3

Genes (37): UQCRFS1, NDUFB6, COX10, NDUFB7, COX5B, UQCRB, UQCRC1, NDUFAB1, COX6A1, NDUFA8, COX7B, COX5A, NDUFS4, NDUFS2, SDHB, COX6C, SDHA, COX15, NDUFV3, NDUFV1, NDUFB9, NDUFV2, COX7A2, NDUFB10, SDHD, COX7C, COX4I1, UQCRC2, NDUFA6, COX11, CYC1, COX17, NDUFB2, NDUFS3, SDHC, NDUFS6, UQCRH
Column: 41467_2024_53706_MOESM4_ESM.xlsx-Sup_Fig_13i-Unnamed_3

Genes (40): RPS29, RPL13, RPL41, RPS4X, RPLP0, RPS25, RPS10, RPS5, RPL23, RPS3, RPL6, RPL7A, RPL18A, RPS24, RPL10A, RPS20, RPS28, RPL13A, RPS18, RPS23, RPL3, RPS8, RPL19, RPL32, RPS15, RPS19, RPL29, RPL27A, RPS21, RPL36, RPL27, RPS9, RPL39, RPL35, RPL24, RPS2, RPS6, RPL18, RPS7, RPS3A
Column: 41467_2024_53706_MOESM4_ESM.xlsx-Sup_Fig_13j-Unnamed_3

Paper: PMC11530437
